Source: Rummagene, which extracts columns of genes from supplementary tables. Genes are given as human symbols even where the study used another organism, and not in the table's order.

Genes (5): ANG CX3CL1 CXCL1 FGF2 VEGFA
Column: pone.0027844.s001.docx-0-Gene_Name
Caption: **Table S1**  Gene primer sequences used for quantitative, real-time polymerase chain reaction (QRT-PCR). (DOCX)  Click here for additional data file

Paper: PMC3220686
